Paper: PMC9280161
Source: Rummagene, which extracts columns of genes from supplementary tables. Genes are given as human symbols even where the study used another organism, and not in the table's order.

Column: fphar-13-915565.nxml--TLRs
Caption: 4, 5 detect lipids, lipoproteins, and proteins present in microbial membranes as shown in **table 3**  TLRs, their ligands, cellular localization, and the adaptor moleculesTLR1TLR2TLR3TLR4TLR5TLR6TLR7TLR8TLR9TLR10
Genes (10): TLR4, TLR10, TLR2, TLR7, TLR6, TLR3, TLR8, TLR5, TLR1, TLR9
